Paper: PMC10353998 (part 10 of 25)
Gene lists read by software from the paper's tables and supplementary files (Rummagene). Names were converted to human gene symbols, whatever the organism studied; row order is not kept.

Column: 41467_2023_39965_MOESM7_ESM.xlsx-WTvsP633Lcyt_MXE-Unnamed_1
Caption: to RBM20-WT iPSC-CMs, we employed rMATS33. We observed fewer differential splicing events in P633L-nuc (23**4**)  Supplementary Data 4
Genes (1504): DIP2A, NUMA1, UBE2V1, FBXL2, MKKS, AGBL2, RBBP7, IKBKB, ZNF431, TTF2, CDH1, CERT1, RAB1A, MFN2, BTN2A2, SPATA6, PLEKHA5, TCF7L2, NOL10, PSME3, TNS1, PLA2G6, PRR5L, RETREG3, ZSCAN20, C2orf92, TEX264, HAT1, MYOCD, AMOTL1, METTL26, NRP1, SUN1, FAXDC2, SS18, ST7L, UIMC1, OIT3, TMCC1, EI24, MKS1, INTS11, FYN, RAB5B, SEZ6L2, UQCRH, TPM1, SF3A3, ACTN1, BOK, SORBS1, MED17, SLC23A2, EIF3I, MTMR14, DCTN6, BABAM2, MBOAT2, CASD1, ANKRD6, SLC39A9, BTN3A2, RAPH1, HNRNPA2B1, NCOR2, MTSS1, FMNL2, ERCC6L2, NFYC, PTH1R, NUBPL, ZBTB25, CTDP1, HMGN1, HDAC10, SH3YL1, ANKRD28, KAT6B, KIF21A, DMTF1, LAPTM4B, CENPN, TPM3, BID, TEAD2, FAM177A1, MPZL1, BCL2L11, TRO, ENDOV, ERG, LUC7L3, INSYN2A, NDUFA10, SPATS2L, DTNB, NONO, SPOP, MTFR1L, PTCD2, PIGT, ZNF438, EEIG1, FRZB, ADCK1, AGK, PPOX, ANKRD24, PCDH7, TBL1XR1, SCARB2, NMU, MEF2C, LRRC20, ACP1, VEZT, TLK1, TJP2, TRAK1, MRPS15, MARK3, THADA, FGGY, FAM131B, FREM1, SH3GLB1, PGAP3, ZNF655, BCL2L13, TADA2A, ELF2, ABHD12, CPLANE1, SGIP1, TEAD3, TATDN3, RWDD3, TOM1L2, PHF3, PKNOX2, TACC3, ARHGAP26, TRPC4, TTLL3, GRIA3, FUNDC1, SCMH1, RANBP10, CCDC183, STAMBPL1, TSEN15, THBS3, EPB41L3, GALT, FAM120B, TRUB1, CREBBP, MTA1, RAB4B, DLG1, GXYLT2, HCFC2, UBR2, HSD11B1L, GBF1, DBNL, SUGP1, CYRIB, HJURP, IVNS1ABP, AMN1, CRTC3, OGDH, GALK2, MCCC2, NDUFS2, BCAS3, ITGB1BP2, PDLIM5, FKBP15, TUBD1, GSR, CTU2, SLC35E3, ADAM32, LDAH, TET3, MAPKAP1, LYPD6, LARP4, BMPER, UBE2J2, RHOBTB1, PPP2R5C, GAS7, TNNT2, ARHGEF3, VEGFA, MAP4K4, NRF1, NIN, MINDY2, IL11RA, MAP3K7CL, SEC22A, GIGYF2, MCMBP, PRKN, TRDMT1, TRIM5, FGD4, ERBB4, RPS18, MANBA, WASF3, NEK6, HDX, FLAD1, ANXA8L1, ELP3, PPRC1, SLC2A11, ABCC1, SCAMP1, EIF4G3, TRIM55, ESRP1, MOCS2, EIF2D, TRIM24, MRPL55, MTA3, EIF2A, SCP2, ABI1, PCMT1, ZNF793, SEC31A, U2AF1, CHID1, ZNF385A, FAM221A, SNCAIP, TLK2, INTS6L, SLC38A9, RNF8, CHD2, TNRC6A, SRPK2, CDK7, FBXL20, TYMS, ATG4B, RICTOR, CEP162, YIPF2, RPLP0, CKLF-CMTM1, CDK14, SOAT1, N4BP2L2, NEBL, ADGRL3, LPCAT3, ATRN, ABI3BP, RELCH, SAMD11, BAZ2B, DGKI, ACOT11, KIF13A, GRIP1, TOR1AIP1, ATIC, ARHGAP12, BAZ2A, POLR2G, GRAMD2B, PCCB, UQCC1, PRR5, PTPRM, IDH3A, SUPT7L, MAP2K5, IRAK1, ZNF322, MICU3, AGAP4, IBTK, MAPKAPK5, RAD17, PIGN, DGKA, SSBP2, MSI2, SLC25A36, PHC1, TYW3, GIT2, NUP43, TMEM87B, RAP1B, PPP2R3C, IRF7, EZH2, PRMT7, WASHC3, RNF138, CFAP36, NMRK2, TAS2R14, TM7SF2, ZC3H14, TMEM98, NEXN, CD44, CCNJL, SWAP70, PMM2, NAALAD2, APTX, DZIP1L, PRKRIP1, UBE3A, ITGB1, PHYHD1, KLHL23, VMP1, PRRC2B, PPP1R1A, CDK19, STAU2, CHKA, ACAD8, TBC1D15, SEC22B, SH3D19, MAST2, HSPA12A, PARN, CALM3, INO80, NELL1, MVK, CHN1, KIAA0753, CKLF, PSMC3, TIMM50, FIG4, ANXA6, PLEKHA8, LDB3, SAE1, GCOM1, LMO7, WDR19, PKD1L2, TASOR2, ST3GAL4, ADSL, TMX2, EYA3, LRRC49, IDH3G, ASPH, MARF1, PHACTR4, CENPT, ZNF827, ZNF426, PRRC2C, ENO1, UCKL1, RIPK1, ANXA3, ANAPC4, PROM1, MPDZ, CACNB1, TCF3, PPA2, SRSF11, ATP8A1, ECI2, EVI5, PITPNA, HNRNPH1, TMEM131, UGP2, MYRF, RBM39, DPH5, FSTL1, DLG5, CCNL2, BSDC1, COL25A1, ASAP1, LRSAM1, MBD2, GPCPD1, B4GALT4, PRKX, COL13A1, NDUFA5, SLC30A6, HARS1, CHD1L, WARS1, SPP1, AIF1L, GET1, CPSF7, FBRSL1, PCID2, ERBIN, NEDD8-MDP1, TRNT1, XPO1, SPAG4, DLG3, PTPN14, AKAP12, ANK2, SLC37A3, NEDD4, SSBP3, ALDH7A1, NME4, ACER3, MAPK6, ABHD18, KIAA1191, ADAM9, KCTD20, GPATCH8, SPG21, ZNF268, PRKD3, MTG1, ELMOD3, CDK10, RBM33, LDLR, FAM184A, WNK1, HS6ST2, RAD54L, AGPAT4, MLLT10, OLFML2A, FCHSD1, UBXN11, MAEA, MYSM1, CREM, SLC47A1, SRCIN1, CPT1C, ITGB5, SSX2IP, LETMD1, BRCA1, TEDC1, RAD50, MLF1, LIG1, TMEM143, TRNAU1AP, CARF, GFPT1, HSD17B12, KAT7, SNAP25, ZNF266, ANKRD13A, ZNF415, WIPI1, DHRSX, DHDH, GABRA2, BARD1, TGFB1I1, ASAH1, DARS2, RUBCN, WASF1, HADHB, PSMA4, IQCK, LRR1, ZFYVE27, UBE2F, GEMIN2, PLAGL1, IZUMO4, MSH5, SMARCAL1, ATG13, ATAT1, CDK4, SYNJ2BP-COX16, PDE9A, LINS1, NCS1, PITX2, COX10, MYL6, YAF2, TENT2, XRRA1, RRM2B, SLC25A45, NBPF12, CENPF, ALG13, MTHFD1L, COL4A2, PPIA, CCM2, CPEB4, VAMP7, ZNF561, PLEKHA6, EPB41L2, INPP5F, ATP6AP1, MRPS31, ACTN4, RPS10-NUDT3, DAB2, ECE1, MAPK10, ACTN2, OPA1, SCN2A, DNM2, ZCCHC10, PRMT5, ARHGEF1, EXOC7, CSTPP1, HEXD, FLOT1, RAD51C, COPA, POMK, DOCK9, GARNL3, RIMS2, SEL1L3, RAB18, KIN, MPPE1, PLOD1, DNMT1, SERPINE2, KIFC3, ZDHHC15, PDLIM3, RMC1, MARCHF6, BORA, TUBGCP4, FAM169A, SYTL2, TASOR, ST3GAL6, UTRN, ANKRD26, MFF, ASAH2B, SGCE, PSMA6, ADGRB2, RNF144A, MGAT4C, CFAP263, PIGF, RPS25, GPHN, NLRC5, RAB28, CCDC66, RFX2, SPTLC1, CTDSP2, KIF9, DEK, RAB3IP, SMARCA5, BACH2, CSGALNACT2, CACNB4, SLC8A1, ELOVL1, MEF2D, GRB10, DYNC1LI2, EPS15, FBXO10, ZNF621, TPM4, GSS, STON1, DCLRE1C, ZMYND8, EZH1, SIPA1L1, FER, HDAC5, PUM1, SVIL, ENPP1, EPRS1, PCNP, ADGRL2, SETX, MRPS25, MLIP, DONSON, UEVLD, P4HA2, SMAD9, MYO3A, ATP2B1, IFI27L1, SESN2, PREPL, POLK, NSD2, KDM5D, FARP1, SRP54, ST3GAL3, PTPN21, CAMK2A, ADAM8, PARK7, ZNF532, ME2, WDFY1, ODF2, RPS6KC1, PUS7L, KHDRBS3, TMEM33, AKR7A2, BBS9, CANT1, CADM1, DNAJC18, MEGF6, SLC35A1, ABCB8, PRH1, ZNF518A, GPR108, REXO2, MED13L, CCDC102A, CENPO, HERC1, PARVB, SPINT1, EIF3M, PDLIM1, TTC17, PCCA, PPIP5K2, NCAM1, CTSC, FARP2, SEPTIN2, PKM, TANGO2, CACNA1C, PTGES3, OSBPL1A, YBX1, TARS2, NOTCH1, RBFOX2, PBRM1, CSNK2A1, USP9Y, FGFR2, CMTR1, ITCH, STRN3, CAST, SERGEF, SPATA13, ARMC1, ZNF568, CSE1L, PRMT2, PRR5-ARHGAP8, CLK1, MICAL2, KRIT1, MTMR2, MCU, ALG9, TSC1, KIF23, AASDH, RBM23, TNFSF13, PUM2, TNNT1, MTSS2, DDX5, UTY, TSC22D4, RAP1GDS1, SFT2D2, CCDC88A, TARDBP, PRPS2, CAMSAP2, PLAT, MAP4, ZFAND3, TLN2, SLU7, CRELD2, CTTN, FAM171A1, MSTO1, FANCA, PLSCR1, SOBP, TRIM33, OSBPL10, RFX7, RAP2C, SAXO6, ATP6V0A1, NEDD1, POP4, CTSB, STXBP2, UBE2C, GRK3, MEGF8, EXOC6B, RPS3, TBX20, DAG1, AP2M1, WDPCP, DTNBP1, MPP2, ZNF529, LASP1, CSNK1D, ABCB9, SLC25A17, GPC6, TRA2A, HOOK3, ASXL3, NT5C3B, TRAPPC8, ITGA7, MOK, IL6ST, IGF2BP2, SLC25A3, SEC11A, NDUFS1, BKGD, FBN3, INTS10, CACNB3, SPAST, TRIT1, DDHD2, KLHDC3, RINT1, THAP12, ST6GAL1, MACROH2A1, AHI1, COL6A3, GDAP1, GSK3B, GPATCH2L, EXOC2, NBPF9, CMTM1, ZNF592, FAM135A, RGS11, NUDT5, ZNF286A, MEF2A, USP14, PDE4D, MCCC1, SGPL1, PHTF1, TPM2, SGSH, PHF21A, RALY, CCDC141, SECISBP2, SMARCE1, FBLN1, AIG1, VPS26A, HDDC2, ASCC1, LRCH3, DNM1, ZNF226, YPEL5, UXS1, NEK1, ECD, BIVM, SELENBP1, PDE8A, ZBTB35, KIAA1217, TMX3, TESK1, NAT1, DLAT, ADAM15, DDB2, LZTFL1, RAB6A, LSM14A, DHRS4, CRTC2, CS, SBNO1, CAMK2G, CEACAM1, PABPC1, C11orf65, SDK2, SUMF2, MACF1, TMEM116, PDK1, HNRNPM, CENPH, GOLGA4, COP1, MPPED2, SMARCA2, RUNX1T1, FANCE, ISYNA1, SENP7, MAPKBP1, BBS1, MPDU1, ZNF562, PPARD, TINAGL1, LIAS, MYO18B, NDUFB5, HDAC11, NF1, AREL1, STK32B, RPE, SENP2, PILRB, NUP85, CAMK2D, CRPPA, TTC23, ACAP2, HDAC7, GGNBP2, CCDC14, BRPF3, NAP1L1, GUSB, BPTF, PMS1, DIABLO, FBN2, CLIC5, DNAI4, CYBC1, CDC42SE1, SEMA4F, LDHA, MAVS, AGRN, IGF2, ZNF346, MAL, LCOR, NUDT3, VPS13D, COL4A5, SLC35B2, XPNPEP3, COPZ2, KIAA0319L, TNC, CDH3, ABCD4, PALM2AKAP2, SMTN, AP3S2, NDE1, ANKMY1, EIF4A1, SLTM, TBCE, KCTD17, WDR27, ZNF559-ZNF177, PYCR1, SLIT2, DNPEP, ZNF821, AP2A2, RNASEH2B, BCL7B, ZNF778, RPS9, USP45, CNDP2, DAP3, MTMR1, MYO6, ARB2A, BMP5, TK2, VWA8, LSM14B, LOXL2, UBE2Q2, AMDHD2, PDCL, TTN, P4HA1, INTS9, DRG2, PTPRS, SLC50A1, ZNF573, COPZ1, ERCC8, NAA60, SNF8, WDR45, NUMB, KRAS, CNTLN, CNN2, ATP6AP2, CASP8, HPS5, TCF12, SLC25A26, CNTN4, BCAP29, LRP8, PGS1, AMBRA1, FRMD5, LIMA1, MAP2K4, AFMID, MCM8, PHF20, COL23A1, HSF4, CCDC57, MBNL1, SEPTIN10, SMYD1, ACBD6, APEH, DEPDC5, DMKN, ZMAT4, PNKP, HEXA, ALKBH6, NEURL1B, U2SURP, PIKFYVE, IKZF2, FGFR1, ANKS3, APP, RTF2, RPRD1A, EPB41L1, MAPK14, TRAF3, DDX6, NMRAL1, DLST, GTPBP10, PTPA, UBAP2, MTHFD2, MRRF, DERL2, TECRL, ABCA1, LTBP4, THRB, SEC16A, TSLIG1, CSRP3, SHMT1, ARHGAP4, GSN, SCFD1, TBL1Y, ANXA2, CIZ1, TTC3, TEAD1, PTGES3L-AARSD1, HM13, GMEB1, FPGS, PFDN5, AKT3, TMEM25, PDHA1, CAPRIN2, CSF2RA, CNOT8, TNS3, TMX4, RCSD1, TTC7A, FRMD8, FERMT2, SPATA18, PHF1, NUP42, DPY19L4, CRACD, KDM3B, DBT, NKAIN3, NEMF, TASP1, GSTZ1, MLH3, BMAL2, ADARB1, ZCCHC7, SEMA5A, PHKA2, SRGAP1, PSME4, ARID1B, NSUN6, RIOK3, NUBP1, ATE1, CEP192, TOP1, RFC2, TTC8, RNF146, GSDMB, IL32, ATP7B, SCPEP1, CSNK1A1, EFCAB6, TRIQK, DET1, CORO6, INTS4, ACOX1, ANKAR, RNF4, LRRFIP1, MYO1B, ATP7A, TC2N, VCAN, SCAP, MYO9B, STRADA, DISP1, MFSD8, WDR59, ERCC1, POSTN, NACA, ADGRA2, DDX3X, ATXN1, RBBP8, SSB, RPN2, MED24, HNRNPC, SLC17A5, BNC2, SUMF1, SERAC1, ARIH2, TMEM71, METTL15, MYNN, WNK2, SLC11A2, UBE4B, ACBD5, TSPAN14, HACE1, COL3A1, ARMC8, TMTC1, DNM1L, RNPEP, VASH1, CSPP1, TFPI, HACL1, PIGQ, OBSCN, FMR1, ZNF521, DICER1, BMPR2, TLE4, ZNF334, ANP32E, LRFN5, SPATS2, MEAF6, PARD3, C1orf50, IPO7, CERS4, AGO3, GRIA1, EPB41, ZNG1E, COPS7B, ARPP19, TAF1A, PPIL3, ATXN3, UBXN7, APBA2, APH1B, RPS21, ZNF83, RRBP1, CROCC, DPY30, NAV2, MDM2, TRPM4, NUDCD1, FAS, TOGARAM1, ILKAP, UTP6, CRIM1, HMBOX1, SYNE2, SLK, SOS1, CLN6, QARS1, SPG7, DISC1, NRG1, BLTP2, KANSL1L, MRNIP, ESRRG, HMCES, ADAM19, DUSP22, KDM5B, SAMD4A, MOGS, PACRGL, INF2, ASH1L, TANC1, FLOT2, CTNS, GUCY1A1, ADNP, SLC7A2, MAPK8, UROD, ACAD10, CD46, SLMAP, RERE, FGFR3, PDE10A, BIN1, DENND1B, FCHSD2, TMEM126B, ODAD4, AFF4, QTMAN, TFDP1, SF3B3, AKIRIN1, AURKA, SLC35D4, JADE2, SYNE1, SLC14A1, AGER, SNRPN, CD164, HLCS, TULP3, ATG10, MTCH2, PALLD, ADGRD1, DENND10, CHRNA7, INTS14, CNOT11, PPHLN1, NFAT5, PHTF2, CDKL3, PRUNE1, ST7, SPIDR, PRDM15, TNPO1, UPF3A, COL5A1, CNTRL, DDX19A, MTG2, PHF12, LYST, IFT38, FLACC1, ANKRD54, ERC1, AP4E1, PSMC6, TOM1L1, DDOST, IMPA1, TSPAN3, ABLIM1, KCNIP2, AVL9, KCTD10, VPS13B, SMARCC1, PPP2CA, ACY1, CDHR3, RBPMS, NGLY1, ARMC10, MROH7, KCNT2, DMD, NPNT, KLC4, SLC38A12, RNGTT, NRG2, METAP1, NR2C1, HDAC8, XPNPEP1, IGSF9, SLC25A30, DOCK6, ZMYM1, MALT1, TPGS2, COL9A3, MRPS18C, USP4, GTF2H3, CCDC117, KDM6A, MDM4, AKAP13, MRPS10, DDX46, SCAPER, FXYD6-FXYD2, ZNF512, SNX19, TMEM14B, SNW1, ADAMTS9, IGF2BP3, APPL2, ATG16L1, RMDN1, USP53, EEF2KMT, CALD1, LTAP1, PCNX1, EVL, NISCH, SIPA1L2, CSRP1, NUCLEOLIN, CDH13, EML2, NAPB, HMOX1, TRIO, SEC24B, ALKBH5, CLIP1, TRAPPC10, TNRC6B, MAPK9, TARBP1, PPP6R3, CALU, AMT, NUP54, IL17RC, NID1, DDX11, CIAPIN1, IRAG1, CASK, PBX1, UBE2E1, KPNA5, AAMDC, FOXP1, MFAP3, METTL24, CPSF4, TCP11L1, MASP1, TGFBR1, RPS24, TMEM259, TTPAL, TNIP1, STK40, TAPT1, TFRC, HBS1L, MPHOSPH9, IDE, CHFR, SLC25A32, LARS1, TRIM27, DDX55, ARHGEF11, TDG, COPE, FAM3A, RELA, LRRFIP2, DHTKD1, ARHGEF9, ALG8, NOL9, HMGCS2, HERC4, COQ8B, RAD51D, IFT122, MEIS2, LYPLA1, MACROH2A2, TOP6BL, MIB2, IREB2, LOC102724594, MLH1, ACO2, FHOD3, HACD1, HK1, CD99L2, DEF8, DHDDS, DPP8, APBB2, MTHFSD, RPAIN, POMT1, ATF7, MYO18A, UBE3B, MICA, GIPC1, TESK2, HAUS2, IFT140, UBE2G1, CLN3, ST13, ATG3, GPSM2, TTC13, CCNY, KANSL2, MCUR1, NT5C2, ACAA1, ACSL1, DIAPH3, BUD23, WDR86, FRAS1, NASP, BCL9L, TMEM87A, COLEC11, DENND2B, PTK2, PDLIM7, DLG2, MOG, SLC35A3, LARGE1, TBC1D5, NEK7, PSTPIP2, WIPI2, SPG11, HSDL2, ARPC4, PDPK1, TBC1D22A, ELP2, TBC1D1, DGUOK, DOT1L, MED27, RABL3, RBMS2, G3BP2, TMEM14C, FHAD1, GALNT7, SLC29A3, TPRA1, POFUT1, RGL1, INTS3, SBF2, STAT5B, MRPL48, HGSNAT, PSMD1, PGAP2, PITHD1, CEP290, CCT4, NR1H4, NPRL3, ASCC2, GOLPH3L, LTBP1, DPH2, ADH5, PPP1R12A, NCALD, ARFGAP3, USP42, GYG2, OGA, MBD1, HMBS, RPH3AL, RANBP17, DPM1, SORBS2, HAUS1, ERGIC1, TTLL4

Column: 41467_2023_39965_MOESM7_ESM.xlsx-WTvsR634Q_RI-_These_data_are_generated_using_rMATS_turbo_31_package_v4_1_1_with_default_statistics_and_column_naming_
Caption: to RBM20-WT iPSC-CMs, we employed rMATS33. We observed fewer differential splicing events in P633L-nuc (23**4**)  Supplementary Data 4
Genes (2291): CNTROB, DYNC2H1, CASKIN2, TUBA1A, EXOC7, MXRA8, KIF5A, SYNE1, HEY1, VILL, DXO, RPSA, ANXA4, FAM135A, AKNA, EPS8L2, UBXN1, ATG13, STX18, ADCY6, OSBPL2, CAPN3, SH2D3A, FADS3, TBC1D25, RNF123, RAVER1, UROD, WDR90, ADGRB2, ZNF181, MARK3, ABCA2, RBM3, AIFM1, TMEM94, RND1, SMARCC2, CENATAC, APEH, SAT2, DPY19L3, SERAC1, GMPPB, COG4, SNAP23, MKRN2, SFI1, SGK1, RPLP0, TAF1D, RAD54L2, NIT1, COASY, HRAS, TMEM150A, CCNG1, HSF1, ZNF154, CLK1, MAST2, PAN2, MTA2, CROCC, GTPBP3, BTN3A2, GBGT1, LARP1B, G3BP1, NIT2, TMEM175, BPTF, PPP1R16A, BICD2, PTGES2, HSPG2, SCARB1, ARID5A, CUTA, PSMB4, GGH, NMT1, MAT2A, PGAP3, RPGR, NEK1, CDCA7, MARS1, PTK7, EIF3I, SLC20A1, TDG, CNOT3, UQCRC1, CREB3L2, USP42, ACP6, TCF3, GSTP1, HELLS, TRMT1, GTF2F1, HMGA1, DGKZ, IDH3A, NABP2, DHX37, COPA, BRPF1, TCOF1, UBE3A, SRSF4, MYBBP1A, C21orf58, KLK5, PIAS3, STARD9, NECAP2, CLMN, TRIM33, AUP1, SDC3, DCTN1, HMGN1, KANK1, UHMK1, NUBP2, DDX46, MACROH2A2, USP2, PHF12, DNAJC2, GTF2H2, CHRNB1, WWP2, EWSR1, RNF207, ACP2, SH3BP2, ABCD4, ARHGAP27, MTHFR, MUS81, GBP1, MDK, PAXX, FKRP, SYNE2, ITSN1, ABHD14B, MARCHF6, AEBP1, CDK5RAP3, NDUFS2, STX10, SPECC1L, UAP1L1, ACTR1B, GSAP, ITFG2, EFTUD2, BCL3, ATG16L1, NGDN, AXIN1, TASOR2, ERCC3, NAALAD2, FDXR, ZNHIT6, ELP1, NEDD4L, EML2, TUBGCP4, PTPRF, GRIP2, ING4, SLC9A6, DPEP1, SBF1, TRIM16, CLN3, FAM3A, DDX39B, DOCK9, LZTR1, TNFRSF10B, IFI44, HSPE1, TRMT13, WDR13, RPS23, SMPD4, APEX1, ZDHHC4, PMM1, ARGLU1, RPRD1A, L3MBTL2, GGA2, COQ10A, CRYAB, TRIP6, GPATCH2L, FANCA, MAN2A2, IL32, MOG, MCAM, TANC1, PTTG1, BRF1, PDE4DIP, XPOT, TMEM41B, HSPA8, ARHGAP35, HARS1, MRPS18A, RENBP, PHPT1, RGS11, SPSB3, ADCY3, ISYNA1, PNPLA2, RPL3, SUN2, STING1, GGA3, CDC23, STRADA, AMDHD2, AARS1, TAFAZZIN, TRIM41, SETD6, EHMT1, MARK2, HACL2, SPTAN1, SMYD2, YBX3, DCAF15, RNF44, ARHGAP26, BLTP2, FXR1, MAT2B, PQBP1, ADAMTS1, MRPL23, CIT, MITD1, HEMK2, RPAP1, SRP54, BBS1, PIGT, ZDHHC13, SLC7A6, NMRAL1, POGLUT2, RPS17, HYPK, HDLBP, MTMR11, USP39, PPP1R12C, CAPN12, EXOSC3, BLVRB, CANT1, B9D1, FANK1, HCN3, POP5, RPS6KB1, CERS2, ZC3H11A, SEPTIN7, AVIL, LMLN, SSC5D, RPL8, NSMF, DDX19A, RPL17, ESYT3, YBX2, MINK1, SRP14, NEU1, RFC5, RPL12, ANXA5, ABCB8, PNISR, WDR19, CEP120, NIP7, MEGF6, SYNM, DDX1, PPP5C, CIZ1, CERS4, GPT, ANKRD13D, RBM45, WBP1, PHF19, SLC25A3, ALDH3A2, NUCB1, IQCC, TBCE, SIDT2, UBXN4, RABEPK, GALT, DLG3, ZNF232, GRINA, PSMA1, CTC1, SCARB2, IDI1, CYB5D1, SYVN1, SLC35H1, MPV17, SPATA20, PPP1R35, RMC1, LTC4S, MFN2, SLC2A1, CHMP1A, TFG, HCFC1R1, MMS19, POMK, MYH11, ATP13A2, E4F1, PXDN, NEIL2, CHD4, DMAP1, CCT8, GPS1, TRO, NUP85, PIK3CA, TINAGL1, CACNB3, PDZD7, ASL, RPS7, TMEM161A, NELFE, ACADVL, EIF1, MSTO1, PFAS, GORASP1, SAP30BP, EIF4G1, DNAJC11, RAD50, USF2, DERL2, ASPSCR1, BSDC1, PNCK, CDK4, EIF2B4, METTL5, MARF1, CALCOCO1, TJAP1, PIGA, MCF2L2, ZFC3H1, BCKDK, ETV1, TCAIM, SSX2IP, RAB7A, CCN1, VPS16, SREK1, MAPK7, FNDC4, SLC22A5, PPP2R2D, HPS4, MBP, HYOU1, MAGED1, SPG7, MRPL55, DPF1, ZNF385B, PCYT1A, MCM7, IRF7, HECTD3, DET1, NR1H3, CLCN7, TAF1C, APTX, MYH7B, NPHP4, HNRNPLL, DDX24, CPT1B, MROH1, PSMC4, PDHB, HADHA, RNF40, MICU2, DEDD, CTSF, DDX11, ANKRD11, POMZP3, RGS4, SHANK3, ADAMTS10, ILK, CCNDBP1, TMEM214, NOL3, STAT6, TMEM98, GIGYF1, CYB5R2, TNS2, KDM5B, CCHCR1, CACNA2D3, PLAGL1, RPS24, PSME2, TMEM185A, ADARB1, CARS1, TMEM218, ARHGAP21, PLCD1, ARF1, HAX1, PSME1, SHKBP1, PMPCA, RALGDS, GUCY1A1, TECR, RHOC, MKS1, THOP1, PRKAG2, OLFML3, CELSR2, P3H1, MORF4L1, FTSJ1, PCNX2, KMT2D, PPP4C, CCDC125, BOLA3, C1orf174, CPAMD8, AMHR2, MAMDC4, SNRNP25, RWDD2B, ZFPL1, SUPT6H, EIF5, CRIP2, EIF6, MBD6, MMS22L, PA2G4, METTL4, ATXN2L, MRPL28, CHMP2A, PWWP3A, FXYD1, KAT8, TMEM191B, MCRIP2, ATF3, TTLL3, HLA-B, TIAL1, PLXNB2, STAT2, PEAR1, KDM2B, TMEM205, CSPP1, KDM3A, CNKSR2, ITSN2, SRSF5, MRPL4, RAB24, FGD3, DBN1, RPS2, GATM, SYTL1, SOCS2, RIOK3, LIME1, PHKG2, P4HA2, PAF1, ZZZ3, LIG3, TRPV1, TPM2, CYB5R1, OAZ1, ZNF160, TRAPPC11, ARHGAP45, ABHD11, NKIRAS2, GRK2, PRR19, RTTN, SMTN, TUBGCP6, PCDH18, NUDT17, EDC4, CDK16, CCDC14, RUVBL2, AP1G2, KLHL21, MMP23B, RTF2, SKIC2, ADHFE1, CNST, EXOSC8, KLHDC4, PSMC1, PRPF31, AK2, MTA1, METTL23, NUDT5, TMX2, MAP2K7, LTA4H, PICK1, CENPX, SLC10A3, CNKSR1, SPEG, B3GALNT1, PHF1, DCAF11, QTRT1, EEF1D, RPS27A, ZDHHC5, RAD9A, LRRC41, COPB2, ARHGEF39, HDAC8, HSD11B1L, EEIG1, CACNA2D2, CDC40, PKN1, TUBA1B, DPP9, DKC1, TROAP, FLII, BRD9, CARS2, SELENBP1, C19orf33, PTPRM, SNX27, EHMT2, ZSCAN25, ARFGAP1, UVSSA, PDCD6, CREBRF, NADSYN1, NGLY1, RASSF7, LUC7L, TJP2, ELMO2, RAN, HK1, HDAC1, IFFO1, CXorf38, BHLHE40, UBE2T, STRN4, ELOVL1, THBS1, DCTN2, ZC3H18, HMGN2, NDRG4, CEP290, DGCR2, GON4L, PNP, CTSC, RGS1, G3BP2, COMMD7, VPS28, NCKIPSD, NEIL1, BCAM, SYMPK, IFT22, PHAF1, TPP1, TEPSIN, MYO9B, FAF2, CD72, MTHFD2, CAST, RAB37, TCEA2, SPAG5, PMEL, CXXC1, IRF9, EMD, JMJD8, NOP2, TMEM33, WAC, PLPP5, CARM1, DDIT3, NBPF14, PFKM, NPM1, RBM25, FBXO9, AZIN2, NCAPD2, FZD6, TSPAN31, ATP13A1, ENO2, GTF3C1, FIBP, LRP1, SPDYE5, CCDC90B, AGER, TRPM4, NEXN, PODXL, NKTR, COL1A2, RPLP1, NAA25, PILRB, TRERF1, PIK3C2B, DNAJC7, MGAT4B, MAP2K2, HELZ2, ILF2, SCRN2, PRKAG1, LAS1L, KCNAB2, DECR2, TMEM106A, RPS3, SLC52A2, POGZ, PRC1, FAM241B, TOX4, CCDC180, ABHD17A, MYL6, KLC2, SETD5, PLOD3, ORMDL1, SCRIB, DHRS12, KIF1A, NPHP1, KIF22, ACY1, TRNAU1AP, GSTK1, LAMB1, PIN1, CAPN1, NFE2L1, NCLN, ABCC10, MED8, SMARCA1, PPP2CB, VPS13D, APBA3, TBC1D20, ARSJ, GPS2, NDUFS7, EXOSC2, MUTYH, PDCD2L, PARP9, ARL6IP4, CD82, STARD3NL, POLR1C, DAP3, PTBP2, ALOX15, IFT172, CBLB, RETREG2, KRT18, DDX3X, RANBP3, NDRG2, UBC, SHMT2, GBA1, ZDHHC12, TAMM41, TACO1, DHRS1, GFUS, MRNIP, WDR81, TPM1, DDX18, NDUFAF7, FAM76B, MYRF, SRSF1, NT5C3B, PLXNB1, ZNF276, NDUFB10, DPP7, ZSWIM8, MSRB1, CDK13, NAA10, HERPUD2, PIP4P1, NUDT22, TBC1D10A, B4GALNT4, ARPC3, FBXL8, ACAD11, RALGAPA1, DDX39A, RPS18, SGSM2, CTSH, CAPRIN2, KIF2A, LGI4, SORD, MTO1, ESPL1, FAM219B, NXF1, ZNF208, HSPA9, CSK, XBP1, RNF213, ZNF593, DNAJA3, POLK, SNX15, PCBP4, FBF1, PPIE, IGSF9, AQP3, NDUFA11, DEF8, ARID1A, FLNA, WHRN, DNAH11, INTS3, MYSM1, FCHSD1, AP1G1, BCKDHA, HADH, STUB1, POLG, PEX1, FCSK, RCCD1, SIRT7, RNASEH2A, NCAPG2, VWCE, MAP3K12, ANKRD13B, CWC15, ANKRD28, ESYT1, RBM41, NEURL4, CD46, MFF, GNL3, NCOR2, TIMM17B, CACTIN, PELP1, ARHGAP23, MFAP2, PDXDC1, DGKA, ARFRP1, LAMA1, ELOB, TCEAL4, SRA1, TLE2, SGTA, KRIT1, SEC13, MIB2, PLK2, CORO1A, SRSF7, ARHGEF1, MRRF, CSNK1G2, DDX47, GARS1, ITGB1BP1, PRPF40B, USP14, UNC45A, UGP2, DUS1L, NPRL2, BRD2, UBXN6, RPS10, COPS3, CCNL2, COMMD3, EPCAM, TRAPPC6B, CEP95, ARSA, SHPRH, ZNF76, TNFAIP3, LRCH4, THADA, PCCB, CARD8, RAPGEF3, LIMS2, RABGGTB, POLM, TGOLN2, ST3GAL1, COX4I1, SEMA4B, RINL, RGL3, OBSL1, TOP3B, HNRNPM, EIF4A1, CEP104, ANXA2, NOSIP, ALAD, FAHD2A, KAT6B, CPSF7, PITPNM1, ZBTB17, UBA52, PTPRN, RLIG1, ATPAF2, RRAS, MTMR2, ATAT1, PNPT1, SORBS3, SEC31B, BCL2L11, CLCC1, NELFCD, TAF15, EOGT, MYO18A, MLF2, HEXD, RSRP1, ADAM9, CREB3L4, NF1, IL1B, OXSM, CCDC183, PSMC5, MIIP, GIT1, HNRNPU, QKI, RNASEH2B, TMEM234, NT5C2, SMOX, EIF4A2, SSRP1, TTC19, SCYL1, MPPE1, DGAT1, ABHD14A-ACY1, NDUFA10, ARHGDIA, PFDN5, NAGK, ILF3, TCIRG1, TP53, SHISA5, TNS3, EIF3M, FTSJ3, PRICKLE3, TDRP, RPS16, CAPZB, SLC33A2, NT5C, STRIP1, KMT5C, INTS8, IBTK, LSR, DPH7, SPACA6, CDK2, OGFOD2, ZBED11, NARS1, SLC7A6OS, CDK10, RPL13A, ABCA7, GSDMB, RBMX, ANKHD1-EIF4EBP3, EFS, GRN, MFSD2A, CD151, HINT1, SLC25A11, SAMD8, ANO7, RELT, UBXN11, DCAF13, RNF220, WDR73, SMARCB1, HNRNPL, PRPF39, CEP350, FCGRT, INTS6L, U2AF1L4, TRPC4, TMEM184A, SLC33A1, BAZ2A, DNAH1, DPP3, C1D, TBK1, ADA, RAD52, GDPD3, CCDC88A, GMPPA, KDM5D, SFT2D1, GBA2, COLEC12, H2AZ1, ZNF3, TRAF4, ZNF317, DISP1, ADCK5, EXOC3, PIH1D1, CELSR1, RRM2, PLK3, TSEN2, SLC39A9, RGL2, STRA6, HNRNPA1, ANKS3, BCS1L, FSCN2, FMO5, PCSK4, ZNF653, BDH2, ACAA1, NUP35, GABRG2, STX16, CLK4, AMT, PSMC3IP, CSF1, RNF126, SELENOM, ZMIZ2, ZNF10, CHCHD5, TSPAN4, GRSF1, HLA-DMA, TEP1, SIRT2, NUDCD1, PRMT2, PCYT2, COL9A3, RMND5B, PHB2, NME3, NUP214, RBM8A, IZUMO4, ZCCHC8, OGG1, NSMCE1, NRBP2, ECSIT, RPL13, TYMP, RPL18A, COL4A1, CDIPT, MAPK10, ACAD8, OS9, CERT1, RSKR, ARHGAP33, STMN1, USP16, QRICH1, TWF2, SARM1, ACBD4, ITGA3, MCRIP1, RPL31, NFKBID, SCFD1, ATG3, HIP1R, SLC25A37, MZF1, SEC14L2, KIAA1671, SUPT7L, ZFP69B, SLC48A1, MAP7D1, ATP5F1D, RPL14, PGGHG, DCDC1, TNS1, RPL18, COQ8A, REC8, TPR, ACTB, RC3H2, MECR, PRR14, SSH3, INPP5J, ITGA7, BBS2, EFNA1, DDX17, ACAD9, POLE3, CYBA, CSNK1D, TSEN54, VARS1, ZNF446, SNX16, TSPAN17, TAF6, RPL28, CBARP, SERPING1, BAIAP3, EPC1, MTF2, MAD2L2, TMED9, KLHL35, RPP30, MSL3, STK40, CEP170, TIMM10B, C1R, ZMYM3, NECAB3, RIOK1, FES, ZKSCAN1, RNF10, GBF1, RPL10, ZSWIM7, COMTD1, TATDN1, ANKRD54, PIDD1, IQCK, ERCC2, MAF1, BIRC5, ECEL1, DMKN, HNRNPH1, RAD51D, TRIM66, PI4KA, PPP2R2A, JTB, FLAD1, RAB11FIP1, RPS9, WHR1, USB1, CYP51A1, KIF5C, RPS6KB2, TKFC, RBM5, EIF3B, FIG4, ADAMTSL1, NOP56, BAX, OPLAH, CPLANE1, COL25A1, CHTOP, INTS11, ZNF577, C1orf159, ANXA6, UBE2Q1, MAP3K14, MRPL20, ATG4B, CAMK1, SLC29A1, CKB, COQ8B, MFSD8, MAPK8IP3, TIMCC, COPG1, ALS2CL, HDAC6, RPS11, EPB41L2, CTNNB1, CLK3, PPIA, LEMD2, GPC1, TSPYL2, HIRIP3, LEMD3, ROBO3, RNPC3, PLEKHG5, DRG2, SLC9A5, P2RX4, MFN1, EPN2, MROH6, ILKAP, PHC1, PLXDC1, LMNA, RPS26, TM7SF2, CPSF1, DDR1, NDUFV1, LMF2, NUCLEOLIN, RGS12, PREX1, POLR2I, RBM39, ZSCAN21, ZNF598, USP5, USP34, XPO1, GGNBP2, DAPK1, LIMD2, FN1, TTC31, ALDH4A1, SART1, ZNF383, ARRDC1, RSL24D1, PISD, UBQLN1, POLD1, P2RX6, PTMA, NUP62, TMEM259, GPATCH4, DYNC1I2, PTPRS, DSN1, RPL7A, PNPLA7, USP11, NUP160, RAB34, WDTC1, SF3A2, GFAP, CHD6, CENPT, PLPPR3, MTG1, OTUD5, IDE, BRAF, C6orf136, CLCN2, KIAA1217, CCDC82, PHB1, RPL19, TVP23C, CFAP410, SLC35B1, YIF1B, APBB3, BCO2, TUBA4A, WDR46, USP20, PDLIM4, RPS4X, CEP131, UBR1, MAP3K6, TRAF3IP3, ARL16, KIFC2, PRODH, TPP2, NCAPH2, ERICH1, NPEPPS, IFT43, IDH3B, ECI2, TRIM45, CTSA, KATNBL1, IL17RC, LAMB2, ATAD3B, INO80E, DDX23, GLYR1, JAK1, LLGL1, TOM1, L3MBTL1, TMEM80, CSRP1, PRMT5, PHLDB1, GNPTG, NUP88, RREB1, AP3D1, SKP2, MED25, SLC27A1, FBL, RHBDF2, PNKP, PYCR1, HMBS, DDX55, RPP21, CMYA5, ZGPAT, OVGP1, NOMO1, NSMAF, MSL1, ARHGEF40, MAGED2, RPS20, MAGIX, PITRM1, PACS2, NUP54, THOC5, HAGHL, PCK2, RPS15A, PPIL2, C8orf33, DNAH10, FKBP2, SMARCD3, FURIN, KRTCAP2, RAB26, PPP1CA, DLG1, P4HTM, PSMA4, ADGRD1, NDUFS3, SMIM7, ARHGEF4, TCF25, SLC26A6, PHGDH, SUOX, DVL3, WDR74, SLC44A2, ECHDC2, GTPBP4, ARF5, EGLN2, IMPDH2, GET1, WRAP53, GMPR2, ABTB1, TRIP10, TSLIG3C, ANKZF1, TSTD1, MED23, PSMD4, SLC66A1, ZNF711, RELA, RPL4, HPN, ZFYVE19, TNFAIP2, TAB3, ZNF333, DNASE1, IPO4, ITGA5, KRT8, S100A13, SEPTIN5, CCDC78, CENPV, MTHFD1, NAA40, SLC6A9, AKT1, CRACR2B, SHFL, BUD23, LONP1, BTN3A1, CTSK, SNRPE, NT5DC2, VARS2, MAU2, CLPTM1L, OSGEPL1, CC2D1B, GSTZ1, DHPS, CARD19, LOC102724159, HLA-C, SCAMP2, HARS2, CTU2, CPNE2, PBXIP1, NEK8, UCK1, PARN, FXYD7, KTN1, OST4, NACA, EIF3D, RFNG, MED13L, SF1, CDC37, RUFY1, PSMD13, E2F4, ACAD10, HAAO, ADCY4, XAB2, DHX8, LAMP1, UBE2D3, EML3, UNC119, CTSD, BECN1, NDUFB9, NBEAL2, RHOT2, CLEC2D, NFATC4, ATR, SSBP4, DDB2, DNM1, ZWINT, ELAC2, CD9, CSTPP1, SRSF2, GDI2, MAPK15, THAP7, MAP3K1, BTBD3, OCIAD2, PRKRA, CCDC136, GCA, MOV10, DENND2B, VPS26C, RHBDF1, RAB4B, B4GALNT3, KRABD2, CHD8, NEK5, MCRS1, MAP4K2, EPSTI1, PABPC1, ZNG1A, LAG3, CELF2, MOCS2, ASIC3, SPMIP5, PHIP, HTRA2, TINF2, SEC24C, RNF214, ITGA2B, GET4, ACVR2B, SLC75A1, PROSER3, DPAGT1, XRCC1, RPS27L, ENDOV, MEN1, DYNC1H1, CELSR3, SETDB1, HMG20B, DUS4L-BCAP29, SAFB, ABCF3, SLC5A6, PSMD8, DRC4, RPS13, HAUS7, ABCB6, SLC12A5, ALG9, POMT1, SIGMAR1, FZR1, LRRC57, RPL37A, ALKBH2, TRIM69, DDX3Y, SGCE, SRRM2, CYTH2, PTCH1, SULF2, YIPF3, MICAL1, BTF3, RMP64, TTC3, GTF3C2, PARP1, MKRN1, VPS51, NDUFA5, KRI1, DDX41, PKD2, TMEM107, GADD45B, SELENOP, LZTFL1, DNAJB2, RSRC2, GDAP1, ACTR10, TLN2, PML, GSS, DGCR8, LPCAT4, NID2, SPATA7, NAPRT, FBXL22, AMBRA1, SKIC3, SLC2A3, ENTREP1, FUS, STXBP2, ULK3, EIF3F, STOML2, REV1, CAPN2, UCKL1, HNRNPUL1, NOL8, TMEM120A, TEDC2, MYO15B, GNAS, MBD1, CMTM4, PLEKHG3, CTDNEP1, CREBZF, NUDT6, COPS5, NUDT8, PRKCSH, POLR3GL, CCDC28B, PLEKHJ1, HSP90B1, MYL7, SUN1, NSD1, COL1A1, RPL38, PGAP1, USP15, OTUB1, CEP164, ATG9A, BIRC2, MTCH1, QARS1, MFAP4, MOK, KIZ, GBP3, MAGOHB, MCM9, RPS28, ADAM33, SDK1, PRDM5, RAB3IP, GALE, SASS6, AAMP, CPNE3, PLCB2, CLU, PINK1, MYD88, IL11RA, LRAT, THOC6, RNH1, ASAH1, CTPS1, HNRNPA3, LSM7, CIMAP3, ATP5PO, RBBP7, GNB2, KATNB1, HEMK1, RABL6, BRMS1, RBM33, WDR11, ARHGAP9, MRPS22, CAD, FNBP1L, NFKBIA, MMP11, YIF1A, TNRC6A, RANBP1, PPOX, ABL2, WDR12, PARP10, NOP53, EIF5A, C1orf35, ECH1, HSPH1, CIRBP, C2CD2L, ZC3H14, FSTL3, GTPBP2, OBSCN, SH3TC2, MRPL2, THOC1, STAR, KIF12, FBXL6, ITGB1, HAUS5, MLX, NSUN5, NR1H2, VPS37A, INVS, PSMD2, DDX56, BOC, GLYCTK, MYL3, SLC2A4RG, CDCA5, CUEDC1, PSEN2, CCDC57, NOC3L, ARHGAP32, ACO2, ARL8A, H3-3B, GOLGA2, P3H3, CNPPD1, DZIP3, OSBPL7, TTC8, CDIN1, TRMU, EED, AACS, SLC2A6, FARSA, A2M, DARS2, APC2, DPP4, GTF2H4, GLA, CTCF, GINS4, METTL17, ATXN7L2, NRP2, LIN37, TMEM222, RRP12, EEPD1, PIGQ, DOCK6, C9orf50, PSMA2, TERF2, ACTR3, PCBP2, ZCRB1, KAZN, HNRNPA2B1, GPAA1, SUSD2, TCF7, TNNT2, HDAC3, SEC14L1, PPM1M, CIAO1, REX1BD, NBPF9, NECAP1, MAP3K7, ERBB3, NISCH, PLAT, ALKBH6, NARF, EPS8L1, TCF4, ACTG1, CHKB, MTUS1, KDM5C, NAT9, TMEM116, ETHE1, LAT, PRR11, AAAS, DNAJB12, SLX4, SPINT2, EME2, NICN1, SEMA3B, ZFAND2B, PKD1, STAT5B, CNBP, CDK18, ITPRID2, PNPLA6, CCNK, POMT2, NUMA1, WDR83, SNX32, ZFYVE26, ADA2, TNFRSF25, DVL1, EFCAB14, PDGFC, JAG1, IFT27, VCP, LZTS3, GPD2, FGFR1, EGFL8, MSH5, F11R, AKR1B1, MYL6B, BAIAP2L2, INPPL1, ATP7B, DRAP1, PDE4A, FDX2, CEP192, POLR2E, GCDH, CDCA3, HLA-A, TMTC4, OGT, ABCC5, SALL3, TMEM126B, MANBA, SF3B1, HGS, ELMOD3, TTC12, KCP, C8orf58, SNRPA1, ZNF266, MTX1, EIF3G, VIM, SLC16A3, RACK1, VPS52, SLC25A1, TIMELESS, ATP6V0B, ARHGEF16, PTPN21, WDR55, ZNF655, ARAP1, GAK, EFEMP2, NR2C2, DBNL, SPAG4, ZBTB35, TMEM91, TSPAN32, UCHL1, PIGS, MIF4GD, VPS13B, PPP2R3B, IRAK1, CCAR2, PTGS2, PPP2R5D, WDR6, PRP4K, HTT, FBRSL1, HSPB7, YWHAB, PTPN18, C14orf93, BAG6, PREB, DPM2, TTC23, UBA5, MRPS24, PRICKLE4, NBPF12, PTP4A3, HDAC10, NEMF, IGF2R, RASSF4, ATOSB, ASCC2, SLC25A39, GABARAPL1, CASP2, ADAR, TFAP4, METTL25B, RPS27, KPNB1, PRRC2A, SMARCE1, CDCA2, TARDBP, DDX5, CALM3, IMP4, PLSCR1, DCXR, C8G, SETMAR, DHX57, CLPP, CUL9, EIF4G2, GNB3, SLC3A2, COP1, ZCCHC18, TBL3, DHX38, TSC2, ATRX, COQ6, ALPK1, TMEM147, PER1, CYB5A, DYNC1LI1, CUL7, TRIM28, CHTF18, SETD4, DENND6B, TGFB1I1, CPT1C, TK2, KCNH2, HDAC7, CHMP2B, PTCD3, EFHC1, FLNB, FTH1, MYO1F, DNAJC4, LRSAM1, MAP1LC3A, DENND5A, EYA1, STK16, TONSL, HOOK2, EMG1, COG2, LSS, BAP1, TTC5, NSG1, ATG16L2, NAGPA, PLD2, KHDC4, MVD, PPM1F, VMA12, PCSK7, PPME1, FGG, SPAG7, PHYHD1, TRABD, USE1, DUS3L, TIMM21, TMUB2, OXA1L, LLGL2, SUGP2, TBCA, PRX, APBB1, YKT6, HEXA, ABCG1, ATP1A3, RPL9, PLEKHA1, CFAP119, CASP1, CCDC9B, FHIP2B, R3HCC1, RUSC1, C9orf72, TNFRSF4, RELL2, POLR3C, SREBF1, CDK11A, ADSL, ABHD16A, ZNF692, SIRT6, CD36, SPRYD3, NME4, SEPTIN4, DENND4B, ASXL1, NBPF26, COL7A1, NPHP3, PSMB10, ADAM17, ATG4D, ARAP3, WDR97, LRP8, TFR2, ASPG, TMEM132A, CCDC24, RBM6, COL3A1, MIER1, KPNA2, DPH1, COMMD4, B4GALT3, PSMC2, IFT88, SNX17, CPNE1, LDLRAP1, MICALL2, DENND4C, AMZ2, SLC12A4, AHCY, RGP1, IFT140, SCNN1D, ZNF226, BPHL, METTL3, AP5Z1, DNMT1, MXD3, XPNPEP1, WDR48, TRIM22, MPDU1, NPIPA1, RPL10A, SLC37A4, YJU2B, PLSCR3, FBXW5, UPF1, TRPT1, HDGF, MATR3, REPS1, RGS2, CETN2, DDX27, CTSL, NABP1, NPR2, CDC42SE1, ACBD5, HNRNPH3, MST1, LRRC51, FAM50A, PPP1R12A, SSR4, RPS15, STAT3, TRIM2, WDR24, NR2C1, PABPC4, AKT2, AQR, MAEA, TFPI, FOXP1, PORCN, POR, YARS1, CC2D2A, PTBP1, RABGGTA, SLC47A1, TSLIG2, EPHA1, LGALS9, CRTC2, DVL2, MLST8, MOB2, COL6A3, KCNMA1, DLG4, PLPBP, TPM4, LARS1, TMEM208, ULK2, SEPTIN3, TTC14, SGSM3, JMJD7-PLA2G4B, TGFBI, MAPKBP1, ADM, MOSPD3, EFCAB7, SELENOS, ITGA10, FASTK, ANAPC5, HPD, INTS6, RBCK1, UBL5, DTX3, GLG1, MED12, GUK1, HSD17B4, YDJC, CSF3R, N4BP2L2, SRRM1, RPL11, GRIN2C, RNF215, MED17, ISCU, NFKB2, ZFAND1, ZYX, SLC38A7, KDM6A, LYPLA2, RNPEPL1, IKBKB, PPT1, HSPD1, STX4, ACHE, MKNK2, CREB3, NTRK1, MBNL2, PPP2R1B, PIGO, PABIR3, PGAP2, POLR2G, TRPM7, PPIG, MCM3AP, PSMD12, TMEM141, PTDSS2, FAM133B, BTBD19, AMD1, STIL, SZT2, EXOSC9, B2M, PSRC1, RAD23A, FLT4, ANK3, DYNLL1, ARHGEF18, CLTCL1, NPC1, MPDZ, KLHDC2, CCS, PLD3, ALDH16A1, RPL30, ERLIN1, ORC2, TMSB4X, EIF2B5, PPFIA4, CSNK2A1, DDX51, TUBB6, ATP6AP1, ELF3, SSB, MACF1, GAPDH, THUMPD1, ARHGAP4, USP21, ZMYM2, CFAP20, STK11, SAMD4A, U2AF1, STARD3, IGHMBP2, FAHD2B, TAF9B, VDAC2, EEF1A1, LMOD3, DNHD1, TSC1, IFRD2, RAB15, IRF3, DNAJB1, FLOT1, RIPK1, SLAIN2, CYP3A5, EIF3E, OCEL1, AQP10, CCDC159, PRIM1, MCOLN1, NONO, TMC6, NOP16, AASS, FAN1, G6PC3, RIPOR1, ZMYM5, RPAIN, AKAP8L, PDZD11, ATP5MC1, RRP8, BMAL1, PFKL, DALRD3, RANGRF, NEK9, AKR1C1, CRELD1, LCOR, MAN2B1, MLXIP, ETV4, TM4SF1, MAN2C1, NOL11, ADD1, LAMTOR5, RCHY1, UQCRQ, TPCN1, CHCHD7, MRPL52, BRAT1
